Paper: PMC11353089
Gene lists read by software from the paper's tables and supplementary files (Rummagene). Names were converted to human gene symbols, whatever the organism studied; row order is not kept.

Column: cancers-16-02801.nxml-Table_1-TAM_Marker
Genes (6): CD163 CD209 CD68 CD80 CD86 MSR1
